Paper: PMC4600317
Source: Rummagene, which extracts columns of genes from supplementary tables. Genes are given as human symbols even where the study used another organism, and not in the table's order.

Column: 12885_2015_Article_1671.nxml--Unnamed_0; 12885_2015_1671_MOESM1_ESM.doc-4-Supplementary_Table_5_Correlation_between_the_expressions_of_putative_target_genes_and_miR-19b_in_20_tumor_samples
Caption: its effect on DFS and recurrence, we knocked down the expression of miR-19b in Hep**3**  Potential targets of miR-19bNDRG1EPCAMHIF1AHMGB2MAPK14
Genes (5): EPCAM HIF1A HMGB2 MAPK14 NDRG1
